Gene lists read by software from the paper's tables and supplementary files (Rummagene). Names were converted to human gene symbols, whatever the organism studied; row order is not kept.

Genes (21): ANXA4, APOE, ATG5, BAG3, CADM1, CALU, CD9, COL1A1, CTNNB1, CTSB, DYNLRB1, GAPDH, GFAP, GMFB, ITGA6, LAMC1, LAMP2, NEXN, NGFR, RHOA, UBQLN1
Column: 1477-5956-10-20-S2.XLS-Sheet1-List_of_22_different_primer_sequences_used_in_qRT-PCR
Caption: according to the manufacture's specifications. A 50-μl reaction consisted of 1 μl of cDNA, **2**  Additional file 2The 22 primer sequences used in qPCR  Click here for file

Paper: PMC3338394
